Gene lists read by software from the paper's tables and supplementary files (Rummagene). Names were converted to human gene symbols, whatever the organism studied; row order is not kept.

Genes (29): ABCA4, AHI1, AIPL1, CAPN5, CEP290, CFAP410, CHM, CNGB3, CRB1, CRX, EYS, GUCA1A, GUCY2D, HMCN1, IMPDH1, MERTK, NR2E3, PRPF3, PRPF31, PRPH2, REEP6, RHO, RP1, RP2, RPE65, RS1, SEMA4A, USH2A, VCAN
Column: genes-15-01011.nxml-Table_2-Gene

Paper: PMC11353931
